Gene lists read by software from the paper's tables and supplementary files (Rummagene). Names were converted to human gene symbols, whatever the organism studied; row order is not kept.

Genes (14): ASTN2 BTNL2 CHST11 COG5 DOT1L DUS4L FTO GDF5 GLT8D1 HLA-DQB1 MCF2L NCOA3 SMAD3 TP63
Column: annrheumdis-2017-211848supp013.xlsx-Sheet1-Unnamed_1

Paper: PMC5890630
